Paper: PMC11256136
Gene lists read by software from the paper's tables and supplementary files (Rummagene). Names were converted to human gene symbols, whatever the organism studied; row order is not kept.

Column: BTM2-9-e10636.nxml--Code
Genes (10): ACTB C1QBP CD34 CD44 CDH5 LRP1 PECAM1 TFRC TJP1 VWF
